Paper: PMC13676620
Source: Rummagene, which extracts columns of genes from supplementary tables. Genes are given as human symbols even where the study used another organism, and not in the table's order.

Column: 42003_2026_11007_MOESM9_ESM.xlsx-Figure_5E-Gene_ID
Genes (705): ABCF1 ABI1 ABI2 ABLIM1 ABLIM2 ABLIM3 ABR ACACB ACIN1 ACSS2 ACTG2 ADD1 ADGRL2 ADNP ADPRHL1 ADRM1 AFAP1 AFAP1L1 AFDN AGAP3 AGFG1 AHCTF1 AHNAK2 AIMP1 AKAP1 AKAP12 AKAP13 AKT1 ALPK3 AMOTL2 ANK3 ANKRD17 AP3D1 APBB2 APC APOA4 APPL1 APRT ARAF ARCN1 ARFGAP1 ARFGAP2 ARHGAP1 ARHGAP10 ARHGAP17 ARHGAP24 ARHGAP31 ARHGAP35 ARHGAP5 ARHGDIA ARHGEF1 ARHGEF12 ARHGEF17 ARHGEF18 ARHGEF7 ARID1A ARID4A ARMC1 ARMC10 ARPP19 ARVCF ASPSCR1 ATP5F1A ATP5IF1 ATP6V1D ATPAF1 ATXN2 ATXN2L BAG3 BAK1 BCKDHA BCKDK BCL10 BGLAP BMP2K BOD1L1 BSDC1 C1QBP CACNB2 CACNB4 CALCOCO2 CAMK1 CAMK2B CAMK2G CAMKK2 CANX CAP1 CAP2 CARMIL1 CASQ2 CAST CAT CAVIN1 CAVIN2 CBL CC2D1B CCDC141 CCDC6 CCSER2 CD2BP2 CDC42BPA CDC42BPB CDK12 CDK14 CDK16 CELF1 CERT1 CFAP36 CHAMP1 CHCHD2 CHD2 CHD4 CHMP2A CHMP2B CHMP4A CHRM2 CKM CLASP1 CLASP2 CLINT1 CLIP1 CLUH CNN1 CNOT12 CNOT4 COQ8A CPEB3 CPSF1 CPSF6 CPT1A CREB1 CSNK2B CSRP3 CTDP1 CTNNB1 CTNND1 CTNND2 CTPS1 CTTNBP2NL CUL3 CUX1 DAP DAZAP1 DBNL DCAF6 DDHD2 DDX39B DDX3X DENND1A DENND4C DENND5B DEPTOR DES DESI1 DGKZ DHX29 DLAT DLGAP4 DMTN DNAJB2 DNAJB6 DNAJC21 DNMT1 DOCK11 DPYSL3 DST DTD1 DTNA DTX3L DYNC1H1 DYNC1I2 DYNC1LI1 DYNC1LI2 DYRK1A EDC4 EEF1D EFR3A EHD2 EIF3A EIF3D EIF3J EIF4B EIF4G1 EIF4G2 EIF4G3 EIF4H EIF5B EIF6 ELF2 EMD EML4 ENAH ENSA EPB41 EPB41L1 EPB41L2 EPB41L3 EPN2 EPRS1 EPS15L1 ERC1 ESYT1 ESYT2 ETFA ETV6 EVL EXOC7 EYA3 FAM114A1 FAM120C FAM177A1 FERMT2 FGA FHL1 FHL2 FHOD1 FHOD3 FILIP1 FIP1L1 FKBP3 FLNC FNBP1 FRMPD1 FRY FTH1 FUBP1 FXR1 FXR2 G3BP1 G3BP2 GAB1 GAPVD1 GATAD2A GBF1 GGA3 GIGYF2 GJA1 GLOD4 GOLGA5 GOLGB1 GOPC GORASP2 GPHN GPRIN3 GPS1 GPX1 GTPBP1 HARS1 HDAC5 HDGF HECTD1 HERC1 HMGN2 HMGN3 HNRNPC HNRNPH1 HNRNPK HNRNPM HNRNPU HOMER2 HP1BP3 HSP90AA1 HSP90AB1 HSPA4 HSPB2 HSPB6 HSPB8 HUWE1 IGF2BP2 ILK INPPL1 IQSEC1 IREB2 IRF2BPL ITGA7 ITSN1 ITSN2 IVNS1ABP JMY JPH2 JPT1 JPT2 KANK1 KANK2 KARS1 KGD4 KIAA1217 KIF1B KLC2 KLC4 KLHL31 KTN1 LAMTOR1 LARP1 LARP4 LARP4B LDB3 LDHB LIMA1 LIMD1 LIMD2 LIMS1 LLGL2 LMCD1 LMO7 LMOD2 LNPK LPP LRCH3 LRRC47 LRRFIP2 LSM14A LSP1 LZIC MACF1 MAP1A MAP3K20 MAP3K7 MAP4 MAP4K4 MAP7D1 MAP7D3 MAPK1 MAPK14 MAPRE2 MAPRE3 MARCKS MARK1 MARK2 MARK3 MATR3 MAVS MEAK7 MECP2 MEF2A MEF2D MEPCE METTL3 MIA2 MICAL2 MICALL1 MIDEAS MINK1 MISP MIX23 MKRN2 MLF1 MLIP MON2 MPP2 MPRIP MRE11 MRGBP MRPS22 MS4A1 MTDH MTHFD1 MTSS2 MTUS1 MTX3 MVB12B MXRA7 MYCBP2 MYL7 MYO18A MYO18B MYO1C MYOM3 MYOT MYOZ2 MYPN NACA NAGK NAP1L1 NAP1L4 NBAS NCAM1 NCKIPSD NDEL1 NDRG2 NDRG3 NDRG4 NDUFA7 NDUFS4 NEBL NECAP1 NEIL1 NEK9 NES NEXN NF1 NFATC1 NFIA NFIX NHEJ1 NHP2 NHSL1 NHSL3 NOS1 NPEPPS NRAP NSMF NT5C2 NUBP1 NUMA1 NUP153 NUP160 NUP35 NUP98 OBSL1 OCRL OGA OGFRL1 OSBP OSBPL11 OTUD7B OTULIN PACS1 PACSIN3 PAK2 PAK3 PALLD PALMD PANK4 PARVA PATL1 PCBP2 PCM1 PCYT1A PDCD4 PDE1A PDE1C PDE4DIP PDHA1 PDHX PDK1 PDLIM3 PDLIM4 PDLIM5 PDS5A PDS5B PEAK1 PECR PERM1 PFKM PFKP PGM2L1 PHKA2 PHLDB2 PI4KA PIK3C2A PIN1 PKN2 PKP2 PKP4 PLCL1 PLEKHA6 PLEKHA7 PLEKHF2 PLEKHO2 PNN PNPLA7 POGZ POMP POPDC1 POPDC2 PPDPF PPFIA1 PPFIBP2 PPIA PPIP5K2 PPM1E PPME1 PPP1R12A PPP1R12B PPP1R13B PPP1R13L PRICKLE2 PRKAA1 PRKAA2 PRKAR1A PRKRA PRPF40A PRRC2A PRRC2B PRRC2C PRX PSIP1 PSMA6 PSMD10 PSMD11 PSMD2 PTMA PTPN21 PTPN23 PUF60 PUM1 QRICH1 RAB12 RAB7A RABEP1 RAD23B RADIL RAF1 RAI14 RALBP1 RALGAPA1 RALGAPB RANBP10 RAPGEF3 RAPH1 RASAL2 RBM12B RBM15 RBM17 RBM6 RBM8A RCSD1 REPS1 RFC1 RGS6 RICTOR RIOX1 RIPK1 RIPOR1 RPAP3 RPL17 RPL30 RPLP2 RPRD1A RPRD2 RPS3 RPS6 RPS6KA3 RPS6KA4 RPTOR RRAS2 RTN1 RTN3 RTN4 RUFY1 RUFY2 RUFY3 SACS SAMD4A SCAF1 SCAF11 SCYL2 SDK2 SEC16A SEC22B SEC23IP SEC31A SEC61B SEC62 SETD2 SFPQ SH3GL1 SHC1 SIK3 SIPA1L1 SLC12A7 SLC16A1 SLC7A6OS SLK SLTM SMCR8 SMG8 SMG9 SMPX SMTNL2 SNTA1 SNX4 SNX6 SON SORBS1 SORBS2 SORBS3 SOS1 SPAG9 SPAST SPEG SPEN SPP1 SPTAN1 SRPK3 SRRM1 SRRM2 SRSF11 SRSF12 SRSF4 SRSF9 SSH3 SSRP1 STAMBP STARD13 STMN1 STX7 SUB1 SUGP2 SUGT1 SVIL SYDE1 SYMPK SYNC SYNM SYNPO2 SYNPO2L SYNRG SYT17 SZRD1 TACC1 TACC2 TANC1 TBC1D1 TBC1D13 TBC1D16 TBC1D22B TBC1D4 TBC1D8B TCAP TCF20 TFRC THOC2 THRAP3 TJP1 TJP2 TLN1 TLN2 TMPO TNIK TNNC1 TNNI3 TNNT2 TNS1 TOE1 TOM1 TOR1AIP1 TPD52L1 TPI1 TPM3 TPPP3 TPR TRA2A TRA2B TRAFD1 TRAK1 TRIM28 TRIM54 TRIM55 TRIP10 TRIP12 TSC1 TSC2 TSC22D4 TTC7B TTN TXLNA UBAP1 UBAP2 UBAP2L UBE2O UBE4B UBR4 UBXN2B UCK1 UFD1 UGP2 UNC45B UPF1 UPF3B USP24 USP5 USP8 UVRAG VAPA VIM VPS13A VPS13C VPS13D VPS4A VRK3 WDR37 WDR47 WDTC1 WIPF1 WIPI2 WWTR1 XIAP XIRP2 XRN1 YAP1 YBX1 YTHDC1 YTHDC2 YTHDF3 ZC2HC1A ZC3H11A ZFYVE16 ZMYM4 ZMYND8 ZNF462 ZNF638 ZRANB2 ZYX

Column: 42003_2026_11007_MOESM9_ESM.xlsx-Figure_5F-Gene_ID
Genes (1066): AAGAB ABCF1 ABHD5 ABI2 ABLIM1 ABLIM2 ABLIM3 ACACB ACADVL ACAT1 ACIN1 ACO2 ACSS2 ACTA1 ACTG1 ACTG2 ACTN1 ADD1 ADIRF ADNP ADPRHL1 ADRM1 AFAP1 AFAP1L1 AFAP1L2 AFDN AGAP3 AGFG1 AGFG2 AGL AHCTF1 AHNAK2 AK1 AKAP1 AKAP12 AKAP13 AKAP6 AKAP7 AKAP8 AKT1 AKT1S1 AKT2 ALDH2 ALDH7A1 ALDOA ALDOC ALPK3 ANK1 ANK3 ANKRD17 ANKRD39 ANKS1A ANXA6 AP3D1 APBB2 APC APEH APOA4 APOO APPL1 APRT ARAF ARFGAP1 ARFGAP2 ARFGEF2 ARHGAP1 ARHGAP10 ARHGAP17 ARHGAP31 ARHGAP35 ARHGAP5 ARHGDIA ARHGEF1 ARHGEF10L ARHGEF12 ARHGEF18 ARHGEF7 ARID1A ARMC1 ARPP19 ARRB2 ARVCF ASPH ASPSCR1 ATG16L1 ATG2B ATP13A1 ATP5F1A ATP5F1B ATP5IF1 ATP5PO ATPAF1 ATRX ATXN2 ATXN2L BAD BAG3 BCAR1 BCKDHA BCL10 BCL2L13 BDH1 BET1L BGLAP BICD2 BIN1 BMP2K BOD1L1 BRAP C1QBP CACNB2 CACNB4 CACYBP CAD CALCOCO1 CALCOCO2 CALM2 CAMK1 CAMK2B CAMK2G CAMKK2 CAMSAP1 CANX CAP1 CAP2 CAPZB CARHSP1 CARMIL1 CASK CASP14 CASQ2 CAST CAT CAVIN1 CAVIN2 CBL CBX3 CC2D1B CCDC141 CCDC167 CCDC186 CCDC6 CCSER2 CCZ1 CD2BP2 CDC42BPA CDC42BPB CDC42EP1 CDK11A CDK12 CDK14 CDK16 CEND1 CEP170 CEP41 CEP43 CERT1 CFAP36 CHAMP1 CHCHD2 CHCHD6 CHD2 CHD4 CHMP2A CHMP4A CHRM2 CIRBP CKM CKMT2 CLASP1 CLASP2 CLEC16A CLEC3B CLINT1 CLIP1 CLUH CNN1 CNOT4 COIL COL18A1 COQ8A COQ9 CORO1C CPEB3 CPNE3 CPSF1 CPSF7 CPT1A CS CSDE1 CSNK2B CSRP3 CSTF2 CTDP1 CTNNA1 CTNNAL1 CTNNB1 CTNNBIP1 CTNND1 CTNND2 CTPS1 CTTN CTTNBP2NL CUL3 CUX1 DAP DBN1 DBNL DBR1 DCAF6 DCP1A DDHD2 DDX39B DDX3X DEK DENND1A DENND4C DENND5B DENR DEPTOR DES DESI1 DGKZ DHX29 DIAPH2 DIP2C DKC1 DLAT DLG1 DLST DMPK DMTN DMXL1 DNAJA2 DNAJA3 DNAJB2 DNAJB6 DNAJC21 DNMT1 DOCK11 DOCK6 DOCK7 DPYSL3 DST DTNA DTX3L DVL3 DYNC1H1 DYNC1I2 DYNC1LI1 DYNC1LI2 DYRK1A EDC3 EDC4 EEF1A2 EEF1B2 EEF1D EHD2 EHMT2 EIF3A EIF3J EIF4B EIF4G1 EIF4G2 EIF4G3 EIF5B EIF6 ELAVL1 ELF2 ELOA EMD EML1 EML4 ENAH ENO2 ENSA EPB41 EPB41L1 EPB41L2 EPB41L3 EPN1 EPN2 EPRS1 EPS15 EPS15L1 EPS8 EPS8L2 ERC1 ESYT1 ESYT2 ETFB ETV6 EVL EXOC1 EXOC2 EXOC3L2 EXOC7 EYA3 F2 F5 F8 FAM114A1 FAM117A FARP1 FCHO2 FERMT2 FGA FHIP1B FHL2 FHOD1 FHOD3 FILIP1 FIP1L1 FKBP3 FKBP8 FLII FLNB FLNC FMNL3 FN1 FNBP1 FNBP1L FOXK1 FRMPD1 FRY FRYL FTH1 FUBP1 FXR1 FYN G3BP1 G3BP2 GAB1 GAPDH GAPDHS GAPVD1 GATAD2A GBF1 GCLC GGA3 GGT7 GIGYF2 GIT2 GJA1 GJA5 GLOD4 GOLGA1 GOLGA4 GOLGB1 GORASP2 GOT1 GPHN GPI GPRIN3 GPS1 GPX1 GPX4 GRK2 GSK3B GSN GSTK1 GSTP1 GTF2F1 GTF2I GTPBP1 GYG1 GYS1 HADHA HARS1 HCFC1 HCLS1 HDAC5 HDGF HECTD1 HERC1 HLCS HMGB1 HMGN2 HMGN3 HNRNPDL HNRNPH1 HNRNPH3 HNRNPK HNRNPU HOMER2 HP1BP3 HSD17B10 HSP90AA1 HSP90AB1 HSPA4 HSPB2 HSPB6 HSPB8 HSPD1 HUWE1 IAH1 IGF2BP2 IL16 ILF3 ILK IMMT INF2 ING5 INPP5K INPPL1 INTS1 IQGAP2 IQSEC1 IREB2 IRF2BP1 IRF2BPL IST1 ITGA7 ITGB4 ITPR3 ITSN1 ITSN2 IWS1 JCAD JMY JPH2 JPT1 JPT2 KANK1 KANK2 KARS1 KCMF1 KCNH6 KCTD14 KCTD15 KDM3B KGD4 KHSRP KIAA1143 KIAA1217 KIF13A KIF1B KIF21A KIF5B KLC1 KLC2 KLC4 KLHDC4 KLHL31 KTN1 LAMTOR1 LANCL2 LARP1 LARP4 LARP4B LARP7 LASP1 LBH LDB3 LDHB LEMD2 LIMA1 LIMD1 LIMD2 LIMS1 LIN7C LMCD1 LMNB1 LMO7 LMOD1 LMOD2 LNPK LPP LRCH3 LRRC47 LRRFIP1 LRRFIP2 LSM1 LSM14A LSP1 LTV1 LUZP1 LZIC MAP1A MAP1B MAP2K2 MAP2K3 MAP2K4 MAP3K20 MAP3K7 MAP4 MAP4K4 MAP7D1 MAP7D3 MAPK1 MAPK14 MAPRE2 MAPRE3 MARCKS MARK1 MARK2 MARK3 MATR3 MAVS MB MCF2L MDC1 MDH1 MDH2 ME1 MEAK7 MECP2 MEF2A MEF2D MEIS1 MEPCE METTL3 MFF MIA2 MICAL2 MICALL1 MIDEAS MINK1 MISP MITF MIX23 MKRN2 MLF1 MLIP MON2 MPHOSPH8 MPRIP MRE11 MSN MSS51 MTA2 MTDH MTSS2 MTUS1 MTX3 MUSTN1 MVB12B MXRA7 MYCBP2 MYH1 MYH9 MYL4 MYL7 MYO18A MYO18B MYO1C MYOM3 MYOT MYOZ2 MYPN NACA NADK2 NAGK NANS NAP1L1 NAP1L4 NASP NAXD NBAS NCAM1 NCKIPSD NDEL1 NDRG2 NDRG3 NDRG4 NDUFA8 NDUFS4 NDUFV1 NEBL NECAP1 NEIL1 NEK9 NELFB NEMF NES NEXN NF1 NFIA NFIX NHEJ1 NHP2 NHSL1 NHSL2 NHSL3 NKTR NMT1 NONO NOS1 NPEPPS NPLOC4 NPM3 NR2C1 NRAP NRBP1 NSFL1C NSMF NT5C1A NUCKS1 NUCLEOLIN NUDT5 NUFIP2 NUGGC NUMA1 NUMB NUP153 NUP160 NUP214 NUP35 NUP98 OCRL OGA OGFRL1 OSBP OSBPL11 OSBPL3 OSBPL6 OSBPL8 OTUD7B PACS1 PACSIN3 PAK2 PAK3 PALLD PALMD PANK4 PARVA PATL1 PBK PBRM1 PBXIP1 PCBP2 PCF11 PCM1 PCYT1A PDCD4 PDE12 PDE1A PDE1C PDE3A PDE4DIP PDHA1 PDHB PDHX PDK1 PDLIM3 PDLIM4 PDLIM5 PDS5A PDS5B PDXDC1 PEAK1 PEBP1 PECR PERM1 PFDN2 PFKM PFKP PGAM1 PGAM2 PGK1 PGLS PGM2 PGM2L1 PGM5 PGRMC2 PHACTR4 PHB2 PHIP PHKA2 PHKB PHLDB2 PI4KA PIK3C2A PIN1 PKM PKN1 PKN2 PKP2 PKP4 PLAA PLCG1 PLEKHA2 PLEKHA6 PLEKHA7 PLEKHF2 PLEKHM2 PLEKHO2 PNN PNPLA7 PNPO POGZ POLDIP3 POLR2A POPDC1 POPDC2 PPDPF PPFIA1 PPFIBP1 PPFIBP2 PPIA PPIP5K2 PPM1E PPP1CA PPP1CB PPP1R12A PPP1R12B PPP1R13B PPP1R13L PPP1R37 PPP1R3D PPP1R9B PPP4R1 PPP4R3A PPP6R3 PPWD1 PRDM11 PRDX3 PRDX6 PRKAA1 PRKAA2 PRKAB1 PRKACB PRKAR1A PRKAR2A PRKAR2B PRKCA PRKCE PRKX PRP4K PRPF38A PRPF40A PRRC2A PRRC2B PRRC2C PRX PSIP1 PSMA6 PSMB7 PSMD1 PSMD10 PSMD11 PSMD2 PTK2 PTMA PTPN12 PTPN21 PTPN23 PUDP PUF60 PUM1 PUM2 PURA PXN QKI QRICH1 RAB12 RAB7A RABGAP1 RAD23B RADIL RAF1 RAI14 RALGAPA1 RALGAPB RALY RANBP10 RANBP3 RAPH1 RASAL2 RASIP1 RBM12B RBM15 RBM15B RBM17 RBM23 RBM25 RBM26 RBM6 RBM8A RBMX RCSD1 RDX REPS1 RFC1 RGS6 RIN3 RIOX1 RIPOR1 RNF214 RNMT RPAP3 RPE RPL17 RPL18A RPL30 RPRD2 RPS10 RPS17 RPS2 RPS3 RPS6 RPS6KA1 RPS6KA3 RPS6KA4 RPS6KB1 RPTOR RRAS2 RTCA RTN1 RTN3 RTN4 RTRAF RUFY1 RUFY2 RYR2 SACS SAMD4A SART1 SCAF11 SCAF4 SCARF1 SCN2B SCYL2 SDK2 SEC16A SEC22B SEC23IP SEC31A SEC61B SEC62 SERPINF2 SETD2 SETD3 SFPQ SH3BP1 SH3D19 SH3GL1 SHANK2 SHBG SHROOM4 SIK3 SIPA1L1 SIRT2 SKP1 SLC12A7 SLC16A1 SLC20A2 SLC25A12 SLC25A4 SLC2A1 SLC4A7 SLK SLTM SMCR8 SMG8 SMPX SMTNL1 SMTNL2 SMYD1 SNAP23 SNTA1 SNTB2 SNW1 SNX1 SNX15 SNX17 SNX2 SNX24 SNX3 SNX33 SNX4 SNX6 SON SORBS1 SORBS2 SORBS3 SOS1 SOS2 SPAG9 SPAST SPECC1 SPECC1L SPEG SPEN SPP1 SPTAN1 SQSTM1 SRPK3 SRRM1 SRRM2 SRSF10 SRSF11 SRSF12 SRSF2 SRSF3 SRSF4 SSB SSH3 SSRP1 STAMBP STARD10 STARD13 STAT3 STK38L STMN1 STRIP1 STRN3 STX5 SUCLA2 SUGP2 SUGT1 SUPT5H SVIL SYAP1 SYF2 SYMPK SYNC SYNJ1 SYNM SYNPO SYNPO2 SYNPO2L SYNRG SYT17 TACC1 TACC2 TALDO1 TANC1 TAOK3 TAX1BP1 TAX1BP3 TBC1D1 TBC1D16 TBC1D17 TBC1D22B TBC1D4 TBC1D8B TBCC TBX5 TCAP TCF20 TFAM TFRC TGFB1I1 TGFBI TGM2 THOC2 THOC5 THRAP3 THUMPD1 TIMM8A TJP1 TJP2 TLN1 TLN2 TMEM119 TMEM201 TMEM63B TMPO TNIK TNNC1 TNNI3 TNNT2 TNS1 TOE1 TOM1 TOP2B TOR1AIP1 TP53BP1 TP53BP2 TPI1 TPM3 TPPP3 TPR TRA2A TRA2B TRADD TRAFD1 TRAK1 TRAPPC12 TRAPPC6B TRIM28 TRIM36 TRIM54 TRIM55 TRIO TRIP10 TRIP12 TRMT1L TRMT2A TSC1 TSC2 TSC22D4 TSSC4 TTC7B TTN TXLNA TXLNB UBA1 UBAP1 UBAP2 UBAP2L UBE2O UBE3A UBE4B UBR4 UBXN2B UBXN4 UCHL1 UCK1 UFD1 UFL1 UGP2 UNC45B UPF1 UPF3B USP10 USP24 USP28 USP47 USP5 USP8 UTRN UVRAG VAPA VASP VCL VCP VCPIP1 VDAC2 VIM VPS13C VPS13D VPS4A VRK3 WDR26 WDR37 WDR47 WDTC1 WIPI2 WNK1 WWTR1 XIAP XIRP2 XRN1 XRN2 YAP1 YBX1 YTHDC2 YTHDF3 YWHAE YWHAQ YWHAZ ZC3H14 ZC3H4 ZCCHC8 ZFPL1 ZFR ZFYVE16 ZMYM2 ZMYM4 ZNF326 ZNF462 ZNF598 ZNF638 ZYX
